Paper: PMC11939072
Source: Rummagene, which extracts columns of genes from supplementary tables. Genes are given as human symbols even where the study used another organism, and not in the table's order.

Column: sciadv.adq9495_sm.pdf-67-RB1_CNA
Genes (32): NUDT15, NUFIP1, CPAP, SPRYD7, COG3, GMNN, KNTC1, RB1, MCM3, LRCH1, WDR76, GATA2, TSC22D1, FNDC3A, CHEK1, CHAF1B, RCBTB1, ZC3H13, RCBTB2, EBPL, FAM111B, INTS6, CCNE2, GTF2F2, SLC25A30, KPNA3, VPS36, COG6, SLBP, NEK3, PROSER1, MCM6
